Gene lists read by software from the paper's tables and supplementary files (Rummagene). Names were converted to human gene symbols, whatever the organism studied; row order is not kept.

Genes (7): ATP5PF, F2, F3, F5, F7, F8, F9
Column: molecules-29-02373.nxml-Table_1-Sample

Paper: PMC11123860
